Source: Rummagene, which extracts columns of genes from supplementary tables. Genes are given as human symbols even where the study used another organism, and not in the table's order.

Genes (8): ACAT1 ACLY CD36 FASN HMGCR LDLR PNPLA2 SCD
Column: fonc-12-1008361.nxml--Enzymes
Caption: summarized the previous research on lipid metabolism reprogramming in HNSCCs. However, as shown in **Table 1**  Expression of key lipid metabolism enzymes in HNSCCsLDLRCD36LOX-1FABPsACLYACAT1HMGCRFASNACCsSCDATGLCPT1

Paper: PMC9524856
